Paper: PMC7577854
Source: Rummagene, which extracts columns of genes from supplementary tables. Genes are given as human symbols even where the study used another organism, and not in the table's order.

Column: 41380_2019_387_MOESM1_ESM.xlsx-Supplementary_Table_11-Unnamed_1
Caption: a strong general factor of neuroticism in the Short-scale Eysenck Personality Questionnaire-Revised (Supplementary Table **1a**)  Supplementary Tables 1 to 36
Genes (543): FAM228B PSEN1 RCN1 FAM111B SMIM45 PSMG3 OAZ2 DCAKD NAGA USP4 NOS1 PRSS55 NKAPD1 PTGR2 TXNL1 ZNF705B PLCL2 TSPAN3 NDUFS3 LPXN TMED10 STAG1 MTCH2 SEPTIN3 C3orf62 DCTD APEH DESI1 NICN1 TMPRSS5 MOB3B MAN2A1 MTAP TSPAN12 ACBD4 TMEM161B SEMA6D DCDC1 MST1 SNX8 KIAA1328 CNOT12 ZFYVE26 XPNPEP3 CSTPP1 LINGO2 FBXO31 WDR7 DDX25 PPP2R1B BAIAP2 CKAP5 NCKIPSD TIMM10 MCHR1 EIF3M C11orf58 HYAL3 IL18 EHBP1 FGD3 TNKS MPEG1 LDAH TIMM8B RAB27B CARD19 DNAJC24 SPG21 SUSD3 PRSS51 RASA1 MYO1H FNBP4 PRG2 RNF123 PPIB EXD2 ZNF589 CEP68 DAO FAM167A PAX6 ARG2 WSB2 MBLAC2 LINGO1 HS1BP3 DEFB134 PATL1 FAM90A10 RAPSN CDCA8 FAM222A PTPRD ME2 CCDC60 PUS3 TENM3 PLEKHO2 QRICH1 PPP1R3B GJA4 EFCAB13 ST13 OSBP TMEM106B SF3B6 GSTO2 PIF1 PTPRJ HDC RFTN1 UBA7 DRD2 ZC3H7B MST1R PSME3 WBP2NL PTPMT1 PLEKHM1 EFTUD2 AMIGO3 KANSL1 MMAB RANGAP1 SLC12A1 IL20RB ZC3H12A FBXO21 SGSM3 DEFB135 ACTN1 CCDC68 FBN1 MRM2 MTMR9 CDK5RAP2 ELAVL2 USP17L4 DNALI1 FAM180B CHADL YPEL4 TOB2 USP17L7 DEFB136 CELF4 TMEM184A FAM86B2 ARL17B TBX5 DMRTA1 ZCCHC14 NUP160 SPRED2 MAD1L1 PEAK1 GLYAT MVK ETFA PFN4 NSF MAPK8IP1 SNX22 USP34 GJB3 PCCB ERH PACSIN3 PTS ZNF408 SLC35G5 WDPCP MAP1LC3B UBE3B IMMP1L STARD6 WDR6 TBC1D5 CTTNBP2 TMEM266 DEFB130A RTN4RL2 DNAJB7 RAD51B HOXB2 MAPK4 AREL1 UBE2Q2 FAM86B1 ATAD2B PWP1 IMPDH2 BLK BECN1 SLC25A46 GOSR2 SPAG16 ELP4 WNT3 C1QTNF4 ANKK1 PCDH9 GATM MAPT PINX1 LRRC37A HOXB7 EP300 TRIP4 PHF5A PIH1D2 RAB38 FOS NCK1 ITGB3 TIRAP DDB2 L3MBTL2 SIRAL1 CSNK1G1 POLI LGALSL BRINP1 JDP2 ANKDD1A LYSMD3 USP30 LYPD6B MPPED2 STK24 JOSD1 PHF2 MFHAS1 AMBRA1 KIRREL3 ADSL SRRM4 PPP2R3A GRIK3 SOX6 VWC2L KBTBD4 MPP3 PROX2 SATB1 FMNL1 ERBB4 RSPO1 MSL2 THSD7A SPATA32 SNX1 ZC2HC1C ARHGAP1 UBXN2A ARL14EP FOXN4 LRRC37A2 ERCC6L2 YLPM1 FAAP100 ZFP91 HOXB1 SLC43A3 SORCS3 AFTPH PPP1CC UGP2 EID1 NINJ1 MEF2C C8orf74 MDH1 CTSB FZD2 ELAC1 ANKRD13A ENTPD5 SLC27A2 VWDE CLDN23 DTX4 ANKRD7 TCF4 SMTNL1 SERPING1 ZDHHC21 PCLAF RHOA UBE2L6 EFNA5 HYAL1 CADM2 C9orf72 PTRHD1 CCDC177 SART3 PSMC3 MLH3 FKBP1B ARL17A SLC15A1 CLP1 MADD USP19 SLC25A17 TP53I3 SP6 BTBD18 ENDOV ADGRV1 POLR3H ZNF705G RPS6KL1 USP17L2 SORCS1 IHO1 JPH3 GDF7 ISCA2 SNIP1 SLC43A1 GLTP SLC39A9 KCNJ1 CHCHD5 ZDHHC5 GTPBP1 KCNH8 CENPM RYK BATF UNG C16orf95 GALNT15 GMPPB IP6K2 GRM8 BCO2 WNT9B TNFRSF13C SLC35G2 EIF4H MBD5 ETV1 GLYATL1 VTI1B SOX7 WDCP CHMP6 RBM6 RBX1 PIGH XKR6 SECISBP2L CCNH CSDC2 FARP1 ORC4 DCAF5 FAM120AOS C1orf94 TLR4 PGF ARIH2 SLC24A5 IPO5 IFNE DUT NEIL2 KPNB1 GPR37 FBXL17 WASL LAMB2 TAB1 POT1 SELPLG SDHD PRAG1 ARPP21 STH FOXC2 EIF3B AFG2B MEI1 IKZF2 PCNX1 LYPD6 CMKLR1 ZNF609 FDFT1 DLC1 TMEM232 FCF1 CETN3 CENPO SHISA5 EPC2 FLI1 NPC2 TTC12 SMAD4 GPX1 MED19 CSMD2 NCAM1 NRG4 XRCC6 TMX2 DLGAP3 INKA1 SLC39A13 DNAJC27 LMTK1 PRKAR2A USP3 NAA38 LRRC37A3 KSR2 SELENOH TEF P4HTM MSRA CTXN2 DALRD3 PMM1 CYP2D6 RDH11 FAM228A NDUFAF3 MTHFSD NDUFA6 TCTA RCN2 CELF1 PJA2 DPF3 SNU13 FAM111A MFSD2B DAG1 FOXL1 CCDC134 ISCU ITSN2 DOCK9 FAM120A DBF4B TRPV4 ARFGAP2 NMT1 HARBI1 GIT2 AIRIM LRP4 BSN ALKBH2 TBX21 WT1 CRHR1 BARD1 RGS6 CEP152 PLEKHD1 EIF2B2 SYNDIG1L KCTD10 WSCD2 SSRP1 RP1L1 F2 MYEF2 MBD2 SLC1A4 RPRML MPDZ GNL2 CDC27 SQOR MED6 MAP3K14 APOB SERTAD2 SPPL2C KLHL29 OR5AK2 EVA1B CER1 SPI1 NR1H3 ANKRD28 NEK9 RPUSD4 ARHGAP27 CCDC43 VPS54 MEAF6 LTBP2 PRDM4 C17orf58 MRTFA WNT2 SVOP PELI1 GRM5 CTNND1 DLST BTBD10 NEDD4L ACO2 ACP2 MYBPC3 ELFN1 TMEM233 ACVR2A AMT P2RX3 ACACB SIPA1L1 FN1 USP28 ERI1 KIF5C GTF2IRD1 NARS1 SMDT1 AMOTL2 EPHA10 ACYP1 GATA4 ATP8B4 LSAMP AGBL2 OTX1 PNPO DCC C18orf54 TNRC6B SSH1 WNK2

Column: 41380_2019_387_MOESM1_ESM.xlsx-Supplementary_Table_11-Unnamed_3
Caption: a strong general factor of neuroticism in the Short-scale Eysenck Personality Questionnaire-Revised (Supplementary Table **1a**)  Supplementary Tables 1 to 36
Genes (544): RBM6 STARD6 UNG DMRTA1 HOXB2 ATP8B4 NOS1 MSRA WASL IPO5 MED19 MEF2C TNRC6B GRM5 SERTAD2 LINGO1 MVK RANGAP1 ARL17A NAGA STAG1 STK24 NDUFS3 CNOT12 ANKRD7 L3MBTL2 ACYP1 IKZF2 CYP2D6 CEP152 NEDD4L TAB1 RASA1 EIF3B EIF4H PIF1 FBXO21 UGP2 LYSMD3 PATL1 TENM3 ZDHHC21 LDAH ARIH2 SLC43A1 MBLAC2 ADSL MTMR9 P4HTM NSF ACACB IMMP1L BARD1 RAPSN DNAJC24 MYO1H SELPLG USP17L7 RBX1 C3orf62 TBX21 ANKK1 SPRED2 SUSD3 FBN1 UBE2Q2 RPUSD4 VWC2L FAM86B1 IL18 BECN1 DLST CDCA8 WNK2 LRRC37A3 FAM222A DCAF5 RTN4RL2 ITSN2 QARS1 ME2 CSNK1G1 SLC39A13 CTXN2 UBA7 SATB1 ARHGAP27 SIPA1L1 PINX1 SMTNL1 ACBD4 GLYATL1 FAM120AOS FAAP100 NDUFA6 IFNE NEIL2 DDX25 FCF1 SERPING1 CLDN23 SSH1 SLC15A1 EFTUD2 SMDT1 EPC2 MAPK8IP1 PUS3 GTPBP1 MBD2 OSBP ARL14EP TMEM232 SMIM45 MEAF6 ENDOV LINC02210-CRHR1 LRRC37A C9orf72 MEI1 RSPO1 CHADL USP17L2 PTS GDF7 CLP1 NPC2 MFHAS1 ZNF408 PHF5A STH SF3B6 FARP1 CEP68 TEF ISCA2 ELAC1 ST13 MAP1LC3B EPHA10 PPP2R3A WT1 MBD5 SQOR TLR4 WDPCP CDC27 BLK ZFP91 GRM8 MAPK4 AIRIM PPP1CC CSMD2 JDP2 FNBP4 ERCC6L2 SP6 OR5AK2 C1QTNF4 ENTPD5 MAP3K14 RPRML FAM180B ZNF589 FLI1 APOB PIGH TTC12 NKAPD1 PNPO PRDM4 TMEM233 TBX5 ERH BATF FBXL17 PHF2 DRD2 ERBB4 MRTFA OTX1 SLC25A46 PLCL2 AMOTL2 ETFA GLYAT FAM167A NCKIPSD MAN2A1 GPX1 LTBP2 MOB3B LMTK1 KCNJ1 FZD2 USP19 PIH1D2 ZNF705G ISCU PTPRD DCTD VWDE MTAP SECISBP2L PFN4 MTHFSD C8orf74 WDR6 PPP1R3B APEH ADGRV1 HYAL1 LOC102725191 TMPRSS5 SLC39A9 MST1R ZFYVE26 FKBP1B ZC3H12A TIMM8B SRRM4 KCNH8 YPEL4 PLEKHM1 MPPED2 FN1 YLPM1 FBXO31 CTTNBP2 DEFB135 USP34 ZDHHC5 ACP2 SORCS3 FAM111B SYNDIG1L SMAD4 KBTBD4 TIRAP PWP1 NRG4 CARD19 RAD51B DEFB136 SELENOH SLC1A4 ARG2 CELF1 MYBPC3 SLC24A5 LRP4 PEAK1 GSTO2 MFSD2B KIAA1328 SIRAL1 TMED10 BTBD18 ARHGAP1 CCDC60 DBF4B PROX2 DAO SNX1 WNT9B CHCHD5 MTCH2 VPS54 LSAMP TSPAN3 SPAG16 XKR6 CDK5RAP2 DOCK9 NCK1 NEK9 FGD3 HS1BP3 PCLAF ELP4 CKAP5 ALKBH2 CENPM MST1 PLEKHD1 GATA4 ERI1 PELI1 POT1 DLGAP3 SNX8 EXD2 FAM120A TMEM106B NINJ1 LGALSL SLC35G5 HOXB7 MCHR1 EFNA5 ARFGAP2 EVA1B FOS CCDC43 SDHD CADM2 SPG21 PJA2 GNL2 ZNF705B EP300 RGS6 LAMB2 ZC3H7B JOSD1 GMPPB SART3 ARL17B EIF3M F2 TRIP4 MPP3 KSR2 C18orf54 WSCD2 NMT1 AREL1 IL20RB MDH1 MAPT SPI1 MRM2 CSDC2 WNT3 GATM C11orf58 CCDC177 OAZ2 RFTN1 XPNPEP3 VTI1B ZNF609 USP28 C1orf94 CCDC134 ARPP21 AMBRA1 IMPDH2 PPIB PGF DAG1 SEPTIN3 SOX7 ITGB3 CRHR1 PAX6 KIRREL3 BCO2 FAM111A DCAKD SOX6 UBE3B ACO2 AFTPH UBE2L6 PCNX1 MPDZ KIF5C LYPD6 IHO1 MAD1L1 NCAM1 QRICH1 SLC12A1 BRINP1 CSTPP1 RDH11 LPXN TNKS PSEN1 DCC GRIK3 TXNL1 PRSS55 PTGR2 PTPRJ SLC25A17 WNT2 MED6 RHOA ZCCHC14 RCN1 C17orf58 PPP2R1B THSD7A TSPAN12 DCDC1 PSMC3 PSMG3 KPNB1 C16orf95 RPS6KL1 USP3 RYK BSN FMNL1 PCDH9 TOB2 MSL2 TMEM266 ATAD2B LRRC37A2 RCN2 SLC35G2 INKA1 CCNH PRG2 EID1 DEFB130A CTNND1 RAB27B XRCC6 CCDC68 PACSIN3 BAIAP2 TRPV4 ELAVL2 GALNT15 HARBI1 HYAL3 GJB3 NARS1 WDR7 MADD RAB38 EFCAB13 GLTP CER1 TMEM184A CHMP6 FAM86B2 CTSB DUT FAM228A NR1H3 SEMA6D AMIGO3 DNAJB7 IP6K2 WSB2 ELFN1 MLH3 LYPD6B PLEKHO2 PMM1 TBC1D5 NICN1 ANKDD1A POLR3H ETV1 DDB2 DTX4 TCTA SLC27A2 HDC SPPL2C DLC1 USP17L4 MYEF2 FAM228B AMT TP53I3 SSRP1 TMEM161B EIF2B2 DNAJC27 BTBD10 MPEG1 CELF4 FOXN4 MMAB SNIP1 TMX2 LSM8 P2RX3 NUP160 SNU13 DALRD3 TIMM10 DEFB134 TNFRSF13C POLI DPF3 FOXL1 CETN3 GOSR2 AGBL2 LINGO2 SLC43A3 KLHL29 FDFT1 PRSS51 SORCS1 PCCB SHISA5 WBP2NL ZC2HC1C GJA4 SGSM3 SPATA32 DNALI1 AFG2B GTF2IRD1 CMKLR1 JPH3 NDUFAF3 PTRHD1 ACVR2A ANKRD13A GIT2 PSME3 TCF4 WDCP RP1L1 PTPMT1 USP30 ACTN1 FOXC2 DESI1 SNX22 CENPO PRKAR2A HOXB1 KCTD10 EHBP1 RNF123 SVOP UBXN2A ANKRD28 ORC4 KANSL1 GPR37 USP4

Column: 41380_2019_387_MOESM1_ESM.xlsx-Supplementary_Table_14-Unnamed_1
Caption: a strong general factor of neuroticism in the Short-scale Eysenck Personality Questionnaire-Revised (Supplementary Table **1a**)  Supplementary Tables 1 to 36
Genes (156): NT5DC2 TLCD3B SEZ6L2 CUX2 TBX6 SFMBT1 ISCU RWDD3 INA SFXN2 STAB1 NEIL2 MPPED2 REV3L BOLA2B ALDOA UQCC5 PPIL6 YPEL3 PAGR1 GLT8D1 TKT CTSB KIF22 DPYD MUSTN1 FAM167A BAP1 INO80E BDNF SRCAP WBP1L SPN TRIM8 MAPK3 FDFT1 DLC1 PBRM1 SMPD2 ITIH1 POU3F3 CMKLR1 PRDM4 MTMR9 ALG14 CALHM2 ARMC2 PCGF6 FICD DUSP7 KCNA4 SUFU LIN7C RFT1 CDIPT WSCD2 CCBE1 ITIH3 TAOK2 RBM5 SESN1 LGR4 NR2E1 XKR6 FOXO3 PRKCD ADGRB1 STIMATE-MUSTN1 NPIPB11 ARL14EP GLYCTK TPO PINX1 SEPHS2 MC4R ATP5MK SLX1A POC1A ABHD14A OSTM1 NEK4 PLPPR5 ITIH4 ASPHD1 PRSS51 KIF18A GDPD3 MYL11 OGA ACTR1A FBRS CYP17A1 TSNARE1 PPM1M CD164 PMAIP1 TAF5 MVP AS3MT RP1L1 PHF7 CADM2 NISCH SEC63 SULT1A3 MRPS9 SART3 WDR82 CEP57L1 BORCS7 ZNF771 CRY1 PTBP2 TMEM219 DOC2A FAM110C PPP4C PRRT2 RNF152 PDCD11 BLK HIRIP3 METTL15 KCTD13 SLC67A2 TBC1D10B TNNC1 PIGN GNL3 ARL3 FIMP1 DCP1A CD2BP2 BOLA2 CNN3 SEMA3G PRR14 ZNF48 SLC68A1 ALKAL2 SNX7 PCBP4 ORAI3 SPCS1 MSRA PWP1 CORO1A MAZ NT5C2 MYO1H RELCH SOX7 SEPTIN1 CNNM2 STIMATE ASCL4

Column: 41380_2019_387_MOESM1_ESM.xlsx-Supplementary_Table_14-Unnamed_3
Caption: a strong general factor of neuroticism in the Short-scale Eysenck Personality Questionnaire-Revised (Supplementary Table **1a**)  Supplementary Tables 1 to 36
Genes (156): FOXO3 TBC1D10B PLPPR5 NPIPB13 BDNF TAOK2 LIN7C ALKAL2 LGR4 SOX7 SMPD2 ITIH1 TAF5 OSTM1 ITIH4 SEPHS2 ALDOA GNL3 PMAIP1 STAB1 POU3F3 NISCH BAP1 MYO1H YPEL3 CTSB CNNM2 GDPD3 PPM1M CRY1 PCGF6 POC1A TSNARE1 ADGRB1 SEC63 SUFU AS3MT SPCS1 CRYBG1 BOLA2 RFT1 ZNF771 NR2E1 SLX1A STIMATE CALHM2 PTBP2 SRCAP FAM167A MYL11 RP1L1 PHF7 ARMC2 PRDM4 NPIPB11 DUSP7 CEP57L1 SART3 ZNF48 TMEM219 MPPED2 SEZ6L2 GLT8D1 FIMP1 WSCD2 PBRM1 FAM110C RELCH FDFT1 BLK CADM2 PPP4C MRPS9 MVP SLC68A1 BOLA2B ORAI3 CCBE1 ITIH3 HIRIP3 FICD PCBP4 KIF22 ALG14 DLC1 MTMR9 REV3L INO80E FBRS WBP1L CMKLR1 ASPHD1 PIGN DPYD RNF152 SNX7 SLC67A2 SULT1A3 PRR14 BORCS7 PRKCD RBM5 ABHD14A KCTD13 KCNA4 MAPK3 ISCU ARL3 CNN3 ARL14EP MC4R ACTR1A MAZ PINX1 CORO1A DOC2A MSRA NT5DC2 WDR82 PRRT2 CD164 TPO METTL15 TRIM8 NT5C2 STIMATE-MUSTN1 SEMA3G NEK4 ASCL4 TLCD3B TNNC1 RWDD3 ATP5MK INA PWP1 PDCD11 GLYCTK CD2BP2 CUX2 MUSTN1 SFXN2 TKT SEPTIN1 CYP17A1 KIF18A NEIL2 XKR6 CDIPT SESN1 TBX6 OGA SFMBT1 UQCC5 PRSS51 PPIL6 SPN
